Paper: PMC11047415
Gene lists read by software from the paper's tables and supplementary files (Rummagene). Names were converted to human gene symbols, whatever the organism studied; row order is not kept.

Column: antioxidants-13-00470.nxml-Table_1-Name
Genes (5): TWIST1 FH CS MDH2 OGDH

Column: antioxidants-13-00470.nxml-Table_2-Name
Genes (5): KDM4A FTO KDM7A KDM5A KDM6A
